Paper: PMC8654213
Gene lists read by software from the paper's tables and supplementary files (Rummagene). Names were converted to human gene symbols, whatever the organism studied; row order is not kept.

Column: pone.0260902.s004.docx-0-Gene; pone.0260902.s002.docx-0-Gene; pone.0260902.s003.docx-0-GENE
Caption: (CV < 10%) and RNA18S (CV < 15%) confirming the stability of selected HKGs (**S3 Table**)  Coefficient of variation of selected HKGs.(DOCX)  Click here for additional data file
Genes (10): ACTB B2M GAPDH GUSB HPRT1 PPIA RPL13A TBP UBC YWHAZ
